Source: Rummagene, which extracts columns of genes from supplementary tables. Genes are given as human symbols even where the study used another organism, and not in the table's order.

Genes (10): AKR1C2, AKR1C3, FABP5, KRT1, S100A8, S100A9, SLPI, SPRR1A, SPRR1B, SPRR2D
Column: 11626_2024_Article_913.nxml-Table_1-Gene

Genes (10): AKR1C2, AKR1C3, ATP2B4, CA2, FABP5, KRT1, S100A8, S100A9, SERPINB3, SLPI
Column: 11626_2024_Article_913.nxml-Table_1-Protein

Paper: PMC11286729
